Gene lists read by software from the paper's tables and supplementary files (Rummagene). Names were converted to human gene symbols, whatever the organism studied; row order is not kept.

Genes (23): ACO1 ACTG1 ANXA2 ANXA5 ANXA6 BPI CCT2 CCT3 CD44 CRISP3 EHD1 FERMT3 FGL2 GSTP1 HLA-A IFITM3 P4HB PGAM1 PGM1 RHOC S100P U2AF1 YWHAQ
Column: JEV2-15-e70388-s001.docx-0-Gene_Symbol

Paper: PMC13730263
